Gene lists read by software from the paper's tables and supplementary files (Rummagene). Names were converted to human gene symbols, whatever the organism studied; row order is not kept.

Genes (6): TET2, TP53, ASXL1, SF3B1, PPM1D, JAK2
Column: diagnostics-15-01915.nxml-Table_1-Driver_CHIP_Mutations

Paper: PMC12346490
